Source: Rummagene, which extracts columns of genes from supplementary tables. Genes are given as human symbols even where the study used another organism, and not in the table's order.

Genes (11): IL2, CCL2, IL6, IL13, VEGFA, IL10, IL5, TNFSF10, IL4, TNF, CHIT1
Column: fcaa124.nxml--Biomarker
Caption: in both serum and CSF, and their correlation to disease severity is provided in **Table 1**  Relevant immunological mediators and their correlation with clinical disease courseTGF-β1TGF-β3IL-2IL-4IL-5IL-6IL-8IL-10IL-13TNFFerritinIFN-γbFGFVEGFMIP-1αCCL2TRAILCHIT1CHI3L1 (YKL-40) CHI3L2

Paper: PMC7585698
